Gene lists read by software from the paper's tables and supplementary files (Rummagene). Names were converted to human gene symbols, whatever the organism studied; row order is not kept.

Genes (909): AAK1, ABCA4, ABCB5, ABHD1, ABHD2, ABLIM2, ABR, ABT1, ABTB3, ACP5, ACR, ACSF3, ACTL9, ACTN1, ADAMTS2, ADAMTS3, ADAMTS6, ADAMTS7, ADAP1, ADARB1, ADARB2, ADCY7, ADGRA1, ADGRD1, ADGRG1, ADPRH, AFF3, AGAP1, AGBL2, AGK, AGO2, AGO4, AHCTF1, AIRE, AKT1, ALDOC, ALK, ALOX12, ALPK1, AMH, AMOTL1, AMT, ANGPT2, ANK1, ANK2, ANKRD23, ANO2, ANO3, ANO4, ANO8, ANO9, ANTXR1, AOPEP, AP2A1, APBB1, ARHGAP23, ARHGAP27, ARHGAP32, ARHGEF10, ARHGEF15, ARHGEF19, ARHGEF3, ARHGEF4, ARID1B, ARID3A, ARK2C, ASAP2, ASCL2, ASCL4, ASIC2, ASXL2, ATE1, ATG12, ATG16L2, ATG4C, ATP11A, ATP6V1B1, ATP8B4, ATXN7L1, ATXN7L2, AUTS2, B3GALT1, B3GALT4, B3GAT2, B4GALNT1, B4GALT1, BAIAP2, BATF3, BBS2, BCL3, BHMT, BICC1, BLMH, BMF, BNIPL, BOC, BOD1L1, BSN, BTBD17, BTBD9, BTNL2, C10orf53, C19orf38, C1QL1, C1RL, C1orf21, C3AR1, C6orf132, C8orf34, CABLES1, CACNA1E, CACNA1I, CACNG5, CALB1, CALD1, CALHM3, CALM3, CAMK4, CAMKK1, CAMKMT, CAMTA1, CAPN2, CAPN9, CAPS, CARD14, CARS2, CASP4, CASZ1, CBFA2T3, CBX6, CBX7, CCDC102A, CCDC180, CCDC40, CCDC57, CCDC61, CCDC92, CCHCR1, CCND2, CCNYL1, CCR10, CD47, CD53, CDC50B, CDH4, CDK2AP1, CDK3, CDK5, CDK5R1, CDK5R2, CELF2, CELSR1, CEP104, CEP15, CFAP20DC, CFAP410, CFAP92, CFAP95, CFD, CH25H, CHAF1A, CHLSN, CHRM2, CHRNA6, CHRNB4, CHST10, CHST11, CHST13, CHSY1, CIMIP2B, CIPC, CIRBP, CIT, CLCN1, CLCN6, CLDN18, CLEC11A, CLMB, CLSTN2, CLXN, CMIP, CMTM1, CMTM2, CNGA3, CNIH2, CNP, CNPY1, CNR2, CNTN1, CNTNAP1, COBL, COL11A2, COL20A1, COL23A1, COL27A1, COL6A3, COL9A2, CORIN, COX17, COX18, COX7A1, CPE, CPNE2, CPNE4, CPNE7, CPNE9, CRABP2, CRB1, CREB3L1, CRH, CRISPLD2, CRYL1, CSNK1D, CSPG5, CST6, CST9, CTBP2, CTC1, CTF1, CTIF, CTNNA2, CTSE, CUX1, CYP26C1, CYP7B1, DCC, DCTD, DCTN1, DENND3, DGKD, DGKQ, DGKZ, DHRS2, DIP2C, DISP3, DLGAP2, DMRTA2, DMTN, DNHD1, DNMT3A, DOC2A, DOCK6, DOK5, DOP1B, DPF3, DPH7, DPP3, DSCAML1, DTL, DTX2, DUOXA2, EBF3, ECE2, EFCAB14, EFNA2, EFR3B, EFS, EGLN2, EGR4, EHBP1L1, EHD3, EHMT2, EIF2S2, ELL2, EP400, EPB41L1, EPCIP, EPHA4, ERN2, ESR1, ESYT2, EVI5L, FAM110A, FAM178B, FAM180A, FAM222A, FAM53B, FANCC, FAR2, FARP1, FAT3, FBLIM1, FBN2, FBRSL1, FBXL17, FBXL19, FBXL22, FBXL7, FBXO21, FCER2, FCMR, FER1L5, FFAR4, FHIP2A, FLII, FLOT1, FLT4, FLYWCH1, FMN2, FMO1, FOXG1, FOXJ1, FOXK1, FOXN3, FRAT1, FRMD4A, FSD1, FZD5, FZD9, G0S2, GABRA4, GALM, GALNS, GALNT15, GALNT6, GARIN3, GAS7, GATA6, GCK, GCNT2, GGTA1, GHSR, GLI2, GLIS1, GLP2R, GMIP, GNG7, GOLPH3L, GPATCH3, GPR17, GPR6, GPRIN2, GPT, GRAMD1A, GRIK2, GRM8, GRP, GSX1, GTF3C1, H2BC26, H6PD, HAGH, HBD, HCN2, HDAC4, HHEX, HIP1, HLA-DQA2, HLA-DRA, HMGCLL1, HMGN1, HOXB1, HOXB3, HOXD10, HS3ST4, HSD17B8, HSPB2, HSPB9, HSPG2, IGFALS, IGFBP2, IHO1, IKZF4, IL12A, IL17D, IL23A, INF2, INPP5A, INPP5D, INTS14, INTU, IQCJ, IQGAP2, IRAG1, IRF2BP1, ITGA7, ITGAM, ITK, JMJD8, JRK, KATNAL2, KATNIP, KAZN, KBTBD11, KCNA5, KCNAB1, KCNE3, KCNK10, KCNN3, KCNQ1, KCNQ5, KDM4B, KHDC1, KIAA1217, KIRREL2, KLC2, KLF4, KRTCAP3, KSR1, LAMA1, LASP1, LCT, LDLRAD4, LEPR, LGALS3BP, LHX3, LHX6, LILRB2, LIMCH1, LIME1, LIPC, LMF1, LPAR3, LPCAT1, LPIN1, LRATD2, LRBA, LRMDA, LRP5, LRPAP1, LRRC24, LRRC47, LRRFIP1, LRRN4, LTBP3, LY6D, LYL1, LYPD3, LYPLA2, MACROD1, MAD1L1, MAEA, MAG, MAGOH, MALL, MANEAL, MAP4K4, MAP7D1, MARCHF9, MBOAT7, MBP, MCCD1, MDFIC, MDGA1, ME3, MECOM, MED13L, MEX3D, MFAP4, MFHAS1, MFSD1, MFSD2A, MGST1, MICAL3, MIPEP, MLLT1, MLNR, MMP23B, MOV10, MROH6, MRPL28, MS4A2, MS4A3, MSANTD1, MSI2, MTA1, MTA2, MTCL3, MTHFD1, MTHFD1L, MTMR12, MTMR7, MTUS1, MUC4, MUC5B, MVB12B, MVP, MXRA8, MYADML2, MYBPC1, MYCBPAP, MYF6, MYL3, MYLK2, MYO10, MYO15B, MYO1C, MYO1D, MZT2A, N4BP1, NAALADL1, NALCN, NAPSA, NARS1, NAT16, NAV2, NDFIP2, NEFM, NEK5, NES, NEURL1B, NFATC1, NFE2L2, NFIC, NFIX, NME2, NOS2, NOVA2, NPS, NR1I2, NRN1, NRP1, NRXN1, NRXN2, NSD1, NSMCE3, NT5C2, NUDCD1, NWD2, NYAP2, OBSL1, OLFM1, OLFM3, OR51B6, OR5AU1, OR5H6, OR5M10, OR5T3, OR7C2, OR8D2, OR8U8, P2RX2, P2RX3, P2RX6, P4HA3, PACRG, PACS2, PADI4, PAK2, PALLD, PALM2AKAP2, PALM3, PAPSS2, PAQR5, PARD3B, PARK7, PARVA, PBX1, PBX4, PBXIP1, PCDH8, PCDHA2, PCDHA6, PCDHB3, PCDHB6, PCDHGA1, PCDHGA2, PCDHGA4, PCDHGB4, PCDHGB5, PCP2, PCSK6, PDE2A, PDE6B, PDLIM4, PDLIM7, PDZRN3, PEBP4, PFKFB3, PGGHG, PHETA1, PHLPP1, PHYKPL, PID1, PIGZ, PIK3CA, PIK3CD, PIK3R1, PIK3R6, PIP5K1C, PITPNM2, PKD1, PLAGL1, PLEKHA7, PLEKHB1, PLEKHG3, PLEKHG5, PLEKHM3, PLOD1, PLXNA4, PLXNB2, PNMA1, PNPLA6, POLN, POM121L12, PPIH, PPP1R16A, PPP1R16B, PPP1R18, PPP2R2B, PRDM10, PRDM11, PRDM16, PRELID2, PRIMA1, PRKCA, PRKCB, PRKCZ, PROCA1, PROKR1, PROSER2, PROSER3, PRR12, PRR15, PRR30, PRRT1, PRRX1, PRSS16, PRTFDC1, PRTG, PSD3, PSMA8, PSMG3, PTDSS1, PTGDR2, PTH1R, PTK7, PTOV1, PTPDC1, PTPRG, PTPRN2, PTPRR, PTPRS, PTTG1, PUM1, PYGM, QRFPR, QTGAL, RAB18, RAB6B, RAG2, RAI1, RARG, RASAL1, RASIP1, RASL10B, RASSF4, RASSF5, RBFOX3, RBPJ, RCCD1, RCVRN, REC8, REG1A, REPIN1, RERE, RET, RFTN1, RFX1, RGL1, RGMB, RGS1, RGS10, RGS12, RHBDD2, RILPL2, RIMBP2, RNF144A, RNF208, RNF39, RNF43, RNH1, ROBO4, ROCK2, ROR1, RORA, RPH3AL, RPL31, RPTOR, RRP12, RTN4RL1, RUNX3, S100A8, SALL1, SAMD3, SCN1B, SCT, SCUBE1, SDCCAG8, SEC14L1, SEMA4C, SEPTIN4, SEPTIN9, SERPINA11, SERPINB12, SERPINB6, SFSWAP, SFXN3, SH2B2, SH2D4A, SH3BP1, SHANK2, SHANK3, SHISA9, SIPA1, SIPA1L1, SIRAL2, SKAP1, SKI, SLC11A1, SLC12A4, SLC17A7, SLC17A9, SLC22A25, SLC26A9, SLC27A1, SLC29A3, SLC35C1, SLC35F3, SLC38A10, SLC5A1, SLC6A15, SLC6A17, SLC7A14, SLC7A8, SLC9D1, SLCO2A1, SLIT1, SLITRK3, SLX9, SMYD3, SND1, SNTG2, SNX29, SORBS2, SOX10, SOX6, SOX9, SP8, SPATA18, SPATA6, SPECC1L, SPG11, SPIB, SPTA1, SREBF1, SRGAP2, SSBP3, SSBP4, SSU72, ST3GAL6, ST6GALNAC2, STARD10, STC2, STK31, STK32C, STMN2, STMN3, STXBP1, SUMO3, SYCP2L, SYNE1, SYPL1, SYT7, TACC2, TAGLN, TAOK3, TAP2, TBC1D16, TBC1D20, TBC1D22A, TBC1D2B, TBC1D4, TBCD, TBCEL, TBKBP1, TBPL2, TDRP, TEAD3, TEDC2, TFAP2E, TGFB2, TGIF1, THRA, TLE3, TLE6, TLR5, TM4SF5, TM6SF2, TMEM108, TMEM119, TMEM131, TMEM132B, TMEM132D, TMEM190, TMEM245, TMEM252, TMEM263, TMEM51, TMEM91, TMTC1, TNFAIP3, TNK1, TNS1, TOGARAM2, TOLLIP, TOM1L1, TOMM5, TP73, TPM1, TRAF3, TRANK1, TRAPPC9, TRERF1, TRIM11, TRIM2, TRIM26, TRIM54, TRIM61, TRIM8, TRPC7, TRPV3, TRPV4, TSC2, TSGA10IP, TSPAN4, TTC24, TTC7B, TTLL12, TTYH2, TTYH3, TUBB6, TYK2, TYR, UBAP2, UBE2V1, UBE3C, UBR5, UBR7, UBXN11, UCN, UMODL1, UNC50, UNC5D, UNKL, UPB1, UPK3A, USP18, USP34, USP35, USP46, USP47, UVRAG, VAC14, VAV2, VGLL4, VPS13D, VSIG2, VSIG8, VSX1, VWA5B2, VWF, WBP1L, WDR27, WDR37, WDR90, WFDC10B, WNT11, WNT7A, WT1, XKR4, XKR6, XRCC4, XXYLT1, XYLT1, YPEL4, ZBED3, ZBTB38, ZBTB7B, ZCCHC24, ZDHHC14, ZFHX3, ZFYVE21, ZHX3, ZMIZ1, ZNF133, ZNF177, ZNF18, ZNF200, ZNF236, ZNF274, ZNF362, ZNF414, ZNF423, ZNF44, ZNF518B, ZNF575, ZNF578, ZNF589, ZNF662, ZNF703, ZNF709, ZNF710, ZNF727, ZNF766, ZNF775, ZNF783, ZSCAN12, ZZEF1
Column: jc.2017-00881.st1.xlsx-Tab_Supl_2-Unnamed_3
Caption: and CXXC5 and four hypermethylated (GPR21, MBP, YPEL4, and ATP6V0C) in the WDTC-PP group (**Table 3**)  The Prognostic Classifier Comprising 21 Probes Included 4 Hypermethylated (DLDA Positive Values) and 17 Hypomethylated (DLDA Negative Values) ProbesOR6K2LAIR2PFKFB2OR4K15NLRP11OR9G4THSD7BOR2M3OR52B2OR2T6FFAR2RTN3OR52M1DCDADGRE2HRH1CXXC5GPR21MBPYPEL4ATP6V0C

Genes (1358): ABCA4, ABCB9, ABCC1, ABCC3, ABCG1, ABHD12, ABHD16A, ABHD3, ABI3BP, ABL2, ABLIM1, ABR, ABTB2, ABTB3, ACER3, ACOX3, ACOXL, ACSBG1, ACSL5, ACTN1, ACTN3, ACTR3, ADAM12, ADAM32, ADAMTS13, ADAMTS16, ADAMTS17, ADAMTS2, ADAMTS5, ADAMTS8, ADAMTSL3, ADAP1, ADCY10, ADCY9, ADD3, ADGRF4, ADIPOR1, ADORA1, AFAP1, AFAP1L2, AFDN, AGAP1, AGBL1, AGFG1, AGK, AGO4, AGPAT2, AHNAK, AHNAK2, AK1, AKAP10, AKAP13, AKNA, AKT3, ALAD, ALDH3A2, ALDH3B1, ALDOA, ALK, ALKAL1, ALS2CL, AMBRA1, AMFR, AMHR2, AMPD3, ANAPC7, ANGPTL2, ANGPTL6, ANK1, ANK2, ANKH, ANKRD10, ANKRD22, ANKRD28, ANKS1A, ANKS6, ANO2, ANO6, ANXA1, ANXA11, ANXA6, AOAH, AP2A1, APBB1, APBB2, APLP2, APOBEC3H, APOL1, APOL3, ARAP1, ARF6, ARFGEF3, ARG2, ARHGAP10, ARHGAP17, ARHGAP19, ARHGAP22, ARHGAP24, ARHGAP32, ARHGEF1, ARHGEF2, ARHGEF3, ARHGEF37, ARHGEF38, ARHGEF7, ARMC2, ARNT2, ARPC1B, ASAP2, ASCC1, ASIC2, ASIC3, ASPH, ASPSCR1, ASTN2, ATG13, ATG14, ATG9B, ATL3, ATP10A, ATP11B, ATP13A4, ATP1A2, ATP9A, ATPSCKMT, ATXN1, ATXN7L1, AUTS2, AXIN1, AXIN2, AXL, B3GNT7, B4GALT4, BABAM2, BACH2, BAIAP2, BAIAP2L1, BANP, BBC3, BBOX1, BBS9, BCAS3, BCAT1, BCKDHB, BCL10, BCL2L13, BCL3, BCL7A, BEND7, BET1, BHLHE40, BICDL1, BIK, BIN1, BLCAP, BLOC1S1, BLTP3B, BMAL1, BMERB1, BMP1, BMPER, BMPR1A, BMPR1B, BOC, BPGM, BRD4, BRINP2, BRPF1, BTBD19, C1QTNF7, C1orf21, C1orf226, C2orf81, C8orf34, CA12, CA5A, CA7, CAB39, CAB39L, CACNA1C, CACNA2D1, CADM1, CALD1, CALHM3, CAMK1D, CAMK1G, CAMK2A, CAMP, CAMTA1, CAPG, CAPN12, CAPN2, CARD18, CARNS1, CARS1, CASZ1, CBLC, CCDC12, CCDC40, CCDC83, CCDC85A, CCNJL, CCNY, CCR1, CD14, CD276, CD38, CD44, CD82, CD9, CDC25B, CDC42BPB, CDC42SE1, CDCP1, CDH11, CDH16, CDH22, CDH6, CDK3, CDK6, CDKAL1, CDKN1A, CDKN1B, CDON, CDR2, CDSN, CDYL, CELSR1, CELSR2, CEMIP2, CEP170, CEP85, CFAP20DC, CFAP45, CFH, CHCHD6, CHD2, CHDH, CHI3L1, CHN2, CHRM3, CHRM4, CHRNA4, CHRNA6, CHRNA9, CHRNB4, CHST11, CHST4, CISD1, CLDN1, CLDN16, CLEC16A, CLIC5, CLMP, CLNK, CLSTN1, CMIP, CMSS1, CMTM1, CMTR1, CMYA5, CNIH3, CNKSR3, CNTNAP1, CNTNAP5, COA1, COL12A1, COL15A1, COL17A1, COL18A1, COL21A1, COL26A1, COL4A2, COL4A3, COL8A1, COLGALT2, CORO2B, COX10, CPA4, CPED1, CPLX1, CPLX2, CPNE1, CPNE4, CPNE5, CPNE9, CPQ, CPT1A, CPVL, CREB3L1, CREB5, CRIM1, CRTC1, CRTC3, CRYL1, CSF2, CSGALNACT1, CSNK1D, CSNK1E, CSRNP1, CSTPP1, CTCF, CTDSPL, CTDSPL2, CTSA, CTSB, CTSH, CTSS, CUL9, CXCL17, CXXC5, CYB561, CYB561D1, CYBC1, CYBRD1, CYFIP2, CYP39A1, CYRIA, CYRIB, CYSTM1, DAAM1, DAG1, DAGLA, DCLK1, DCSTAMP, DCUN1D3, DDAH2, DENND1C, DENND2A, DENND2B, DGKA, DGKD, DGKG, DGKH, DGKZ, DHRS3, DHRS9, DIAPH1, DIP2C, DIS3L, DLC1, DLEU7, DLGAP4, DNAH6, DNAI7, DNAJB12, DNAJC17, DNAJC30, DNAJC5B, DNASE1L2, DNASE1L3, DNMT1, DNTT, DOCK10, DOCK2, DOCK3, DPP4, DPP6, DPYSL3, DRAXIN, DRC10, DROSHA, DST, DTNBP1, DUS1L, DUSP5, DUSP6, DVL1, DYNC1H1, DYSF, EBI3, ECE1, ECM1, EDEM1, EDNRA, EEF2K, EEFSEC, EFCAB8, EFNA3, EGFR, EGLN2, EHBP1L1, EHF, EIF2B3, EIF3M, EIF4E, EIF4E3, ELK3, ELL, ELMO1, ELOVL5, ELP3, EML2, EMP1, EMP3, EMX1, ENAH, ENDOD1, ENTPD8, EP400, EPAS1, EPB41L4B, EPHA4, EPN2, EPS15, EPS8, ERC1, ERGIC1, ERI3, ERLIN2, ETNK2, ETS1, ETS2, ETV6, EVA1A, EXOC4, EXT1, EXTL1, EYA3, FABP3, FAF1, FAM107B, FAM120B, FAM167A, FAM178B, FAM20A, FAM53B, FARP1, FAT1, FBN1, FBN3, FBXL13, FBXL18, FBXO2, FBXO3, FBXO32, FBXW4, FCER1G, FCMR, FCRLA, FCRLB, FCSK, FER1L5, FFAR2, FGF1, FGFBP2, FGFR1OP2, FGGY, FHIP1A, FHL2, FIBCD1, FIG4, FKBP5, FLACC1, FLNB, FLRT2, FMN2, FMNL1, FMNL2, FN1, FNIP2, FOS, FOSL2, FOXP1, FOXP2, FRMD6, FRY, FSTL3, FSTL4, FTO, FURIN, FXYD2, G6PC1, GABBR2, GABRR2, GAL3ST2, GALE, GALNT10, GALNT2, GALNT3, GALNT7, GALNT9, GARIN2, GAS2L1, GATD3, GCHFR, GCNT3, GCOM1, GFAP, GIGYF1, GJA4, GJB3, GLCE, GMDS, GMPR, GNAI1, GNG12, GNLY, GNPDA1, GNPTAB, GOLGA7B, GPC6, GPR107, GPR183, GPR55, GPRC5A, GPT, GPX4, GRAMD1B, GRAMD4, GRB2, GRB7, GRID1, GRIK4, GRIN2A, GRIP1, GRK5, GSE1, GSG1, GSN, GTF2B, GTF2IRD1, GTF3C1, GUCA2B, GYG1, H2AC11, HCFC1R1, HCST, HDAC4, HDAC5, HDAC9, HDLBP, HECW2, HEG1, HEXA, HEY2, HHAT, HIVEP2, HIVEP3, HK1, HK2, HKDC1, HLA-DOB, HMCN1, HMGA2, HMGB2, HNRNPUL1, HOATZ, HPCAL1, HPCAL4, HPSE2, HRH1, HSD17B12, HSD17B8, HSPA12A, HTRA1, ICAM4, ICAM5, IDO1, IFFO2, IFIT2, IFIT3, IFT122, IFT38, IGF1R, IGF2BP2, IGF2BP3, IGF2R, IGFBP6, IGSF9B, IL12RB2, IL16, IL17RD, IL18, IL1RAP, IL1RN, IL2, IL22RA2, IL31RA, IL4I1, IL4R, IL6ST, IL7R, INF2, INPP4A, INPP5A, IPO13, IQCE, IQCK, IQCN, IRAG1, IRAK2, ITGA2, ITGAE, ITGAX, ITGB3, ITGB7, ITGBL1, ITIH2, ITPK1, ITPKB, ITPR2, ITPRIP, ITPRIPL2, JAK1, JCAD, JMJD1C, KALRN, KATNIP, KCNH5, KCNIP3, KCNJ2, KCNK2, KCNK7, KCNMA1, KCNN4, KCNQ1, KCNS3, KCNT2, KCP, KCTD16, KDM2A, KIAA0040, KIAA0319L, KIAA1217, KIDINS220, KIF13A, KIF3B, KIFC3, KLF12, KLF16, KLF3, KLHDC8A, KLHL26, KLK10, KRT13, KRT15, KRT80, KRT85, KRTAP2-4, LAD1, LAMB1, LAMB2, LAMB3, LAMC1, LAMP3, LAPTM4B, LBR, LCN10, LDB2, LDLRAD3, LDLRAD4, LEPR, LGALS1, LGALS12, LGALS2, LGR6, LHFPL2, LIMA1, LIMCH1, LIMD1, LIME1, LIMK1, LIMS1, LIPA, LIPC, LIPH, LLGL1, LMO7, LNX1, LONRF2, LOXL2, LPAR5, LPCAT3, LPIN1, LPP, LRIG1, LRIG3, LRP11, LRP2, LRP4, LRP5, LRP8, LRRC20, LRRFIP1, LTBP1, LTBP2, LTBP3, LUZP1, LY6G6C, LY6K, LY9, LZTS2, MAB21L4, MACC1, MACF1, MACROH2A1, MAD1L1, MAGI2, MAL2, MALL, MAMDC2, MAML2, MANEAL, MAP2K6, MAP3K1, MAP3K3, MAP3K5, MAP3K7CL, MAP4, MAP4K4, MAP6, MAP7D1, MAPK8IP3, MAPKAPK3, MAPRE3, MARCHF1, MARK4, MAST3, MATN2, MB21D2, MBNL2, MBP, MCC, MCF2L2, MCTP1, ME3, MECOM, MED12L, MED15, MED16, MED20, MEF2A, MEF2D, MEIOB, MEX3C, MGAT4B, MGAT5, MGRN1, MICAL2, MICALL2, MIDEAS, MINK1, MIPEP, MLIP, MLLT10, MMP20, MMP7, MOB3A, MOB3B, MOB3C, MPG, MPP7, MPRIP, MR1, MRC2, MREG, MRGPRF, MROH5, MROH6, MRPL4, MRPS25, MS4A15, MS4A7, MTA1, MTHFD1, MTHFD1L, MTMR7, MTOR, MTRR, MUC21, MUTYH, MVP, MXRA7, MYBPC1, MYBPH, MYEOV, MYH9, MYL11, MYO10, MYO16, MYO18A, MYO1C, MYO1E, MYO1G, MYO3B, MYO5A, MYO9B, MYOCD, MYOF, MYOM2, NAA25, NAPSA, NATD1, NAV1, NAV2, NCAPH, NCEH1, NCF4, NCK2, NEDD4L, NEDD9, NEIL3, NEK11, NELL2, NEURL1B, NEURL3, NFE2L2, NFE2L3, NFIB, NFIC, NFIL3, NFIX, NFKBIE, NGFR, NIBAN1, NICOL1, NINJ2, NLRP1, NMU, NNT, NOD1, NOD2, NOL10, NOP58, NOS1AP, NPAS3, NPC1, NPC2, NPEPPS, NPFFR1, NPL, NPLOC4, NR1H2, NREP, NRP2, NRXN2, NSD2, NSMAF, NSMCE2, NT5DC2, NT5E, NTM, OGDH, OPCML, ORAI2, OSBP2, OSBPL10, OSBPL3, OSBPL5, OVOL1, OXSR1, P2RY2, P2RY6, P4HA2, P4HTM, PACS2, PAK2, PALLD, PALM, PAPLN, PAPPA, PARD3, PARK7, PARN, PARP4, PARVG, PC, PCCA, PCDHGA4, PCED1B, PCID2, PCLO, PDCD1LG2, PDE2A, PDE6A, PDE8B, PDGFB, PDGFRA, PDLIM2, PDLIM4, PDS5B, PDZK1IP1, PEA15, PER1, PFDN1, PFKFB4, PFN4, PGS1, PHGDH, PHLDA2, PHLDA3, PHLDB2, PHRF1, PIGL, PIK3C2B, PINX1, PIP4K2A, PITHD1, PKD1, PKD1L1, PKM, PLA2G2E, PLA2R1, PLAAT3, PLAT, PLB1, PLCD1, PLCD3, PLEC, PLEKHA4, PLEKHG3, PLEKHG5, PLEKHN1, PLK3, PLXNA2, PLXNB2, PLXNC1, PLXND1, PMVK, POC1A, POLG, POLK, POM121L12, PON2, POR, PPARGC1B, PPCDC, PPFIBP1, PPP3CA, PPP3CC, PRDM1, PRDM10, PRDM16, PRELID2, PRICKLE1, PRICKLE2, PRKAG2, PRKCA, PRKCB, PRKCE, PRKG1, PRORP, PRRX2, PRX, PSD3, PSG8, PSMB8, PSORS1C1, PTK2, PTK2B, PTPRF, PTPRH, PTPRJ, PTPRN2, PTTG1IP, PXDN, R3HCC1L, R3HDM2, RAB11FIP1, RAB3IP, RAB40C, RAET1E, RAI1, RALB, RAMP1, RAP1GAP2, RAPGEF1, RAPGEF4, RASD2, RASGEF1C, RASSF10, RASSF5, RBKS, RBM47, RBMS1, RCAN3, RCBTB2, RCC2, RDH5, RELL1, RERE, RFFL, RFTN1, RGS10, RGS12, RGS3, RHOD, RIC3, RIN1, RIN2, RINL, RIPOR2, RNASE11, RNASE7, RNF11, RNF115, RNF121, RNF145, RNF149, RNF216, RNF39, ROBO1, ROR1, RORA, RPH3AL, RPN2, RPS6KA2, RPTOR, RRM2B, RTN1, RUBCN, RUFY1, RUNX1, RUNX2, RXRG, S100A12, S100A16, S100A2, S1PR3, SAMD12, SAP30BP, SAXO4, SBF2, SBNO2, SCAI, SCGB2A2, SCHIP1, SCNN1A, SCNN1D, SCOC, SCTR, SDC1, SDC3, SEC14L1, SEC14L2, SEL1L3, SELPLG, SEMA5A, SEMA6A, SEPTIN8, SEPTIN9, SERINC5, SERPINA1, SERPINB1, SERPING1, SETD2, SF3B3, SFN, SFSWAP, SFTPB, SFXN3, SFXN5, SGCE, SGK1, SGK3, SGMS1, SH2B3, SH3BP2, SH3PXD2B, SH3RF1, SH3RF2, SH3RF3, SH3TC1, SHANK2, SHB, SHROOM3, SHTN1, SIAE, SIK3, SIPA1, SIPA1L1, SIRT5, SLC15A4, SLC16A12, SLC1A5, SLC26A4, SLC26A8, SLC26A9, SLC29A1, SLC2A3, SLC2A9, SLC34A1, SLC34A2, SLC35E4, SLC35F2, SLC38A1, SLC38A9, SLC39A12, SLC43A2, SLC44A3, SLC44A4, SLC4A11, SLC4A2, SLC5A10, SLC67A1, SLC6A12, SLC6A6, SLC8A1, SLC9A1, SLC9A9, SLCO3A1, SMAD3, SMARCA4, SMARCAL1, SMCHD1, SMG9, SMIM14, SMIM3, SMURF1, SND1, SNRK, SNTG2, SNX25, SORBS1, SORBS2, SORBS3, SORL1, SPAG16, SPAG17, SPATA12, SPATA46, SPATS1, SPC24, SPECC1, SPIDR, SPINT1, SPMIP2, SPOCD1, SPRED2, SPRYD3, SPTBN1, SPTBN5, SRCIN1, SREBF1, SRGAP1, SRPK2, SRRD, SSUH2, ST3GAL1, ST6GAL1, STAG1, STARD13, STARD5, STAT5A, STIM1, STING1, STK17B, STK24, STK39, STMN1, STOML1, STRA6, STRN3, STX12, STX18, STXBP4, SUFU, SUGCT, SUPT3H, SUSD4, SVIL, SWAP70, SYN2, SYNGR2, SYNPO, SYT12, SYT8, SYTL3, TAB2, TACC2, TACSTD2, TAF1B, TAGLN2, TAGLN3, TANC1, TANGO6, TAP1, TBC1D14, TBC1D2, TBC1D22B, TBCD, TCF7L1, TCL1B, TDRD10, TEAD1, TENM2, TENM4, TESC, TFF3, TG, TGFB1, TGFBI, TGM1, THADA, THEM4, THEMIS2, THRB, THRSP, TIAM1, TIMM44, TIMP2, TINAGL1, TJP2, TKT, TLR5, TLR6, TM9SF3, TMC8, TMCO4, TMEM100, TMEM108, TMEM127, TMEM131, TMEM131L, TMEM190, TMEM39B, TMEM51, TMEM64, TMEM71, TMEM79, TMEM92, TMEM94, TMEM95, TMIGD1, TMPRSS11F, TMPRSS4, TMPRSS6, TMT1A, TNC, TNFAIP3, TNFRSF10B, TNFRSF1A, TNFRSF1B, TNFRSF8, TNFRSF9, TNFSF12, TNIK, TNIP2, TNK2, TNS3, TNS4, TNXB, TOLLIP, TPCN2, TPD52L1, TPO, TRAF3IP2, TRAF6, TRAFD1, TRAK1, TRAK2, TRAM2, TRAPPC9, TREM1, TRIM2, TRIM27, TRIM29, TRIM35, TRIM38, TRIM44, TRIP4, TRPM4, TRPM8, TRPV2, TSC2, TSC22D2, TSGA10IP, TSPAN18, TSPAN32, TTC19, TTC23, TTC39A, TTC7B, TTC9B, TTLL10, TUBB, TUBGCP6, TUFT1, TULP4, TXN2, TYK2, UBAC2, UBE2F, UBE2Z, UBE4B, UBXN11, UGT1A10, UHRF1, ULK1, UMODL1, UNC5C, UQCC4, USP19, USP40, UST, UTP25, UTP4, VAC14, VARS2, VAV3, VCF1, VEZT, VOPP1, VPS13D, VPS37B, VPS41, VPS53, VSTM4, VTI1A, VWA1, VWA5B1, VXN, WDFY3, WDR82, WDR90, WFDC3, WHAMM, WIPF1, WNT7A, WSB2, WWC1, WWOX, XDH, XKR6, XRRA1, YBX3, YTHDC2, ZBED2, ZBTB20, ZBTB7A, ZBTB7C, ZC3H12A, ZC3H3, ZC3H4, ZCCHC14, ZFAND4, ZFHX3, ZFYVE21, ZHX1, ZHX2, ZIK1, ZMAT3, ZMAT4, ZMIZ1, ZMYM5, ZNF219, ZNF319, ZNF365, ZNF366, ZNF395, ZNF407, ZNF507, ZNF589, ZNF598, ZNF648, ZNRF2, ZSWIM1
Column: jc.2017-00881.st1.xlsx-Tab_Supl_2-Unnamed_11

Paper: PMC5673278 (part 1 of 2)
